Paper: PMC12355117
Gene lists read by software from the paper's tables and supplementary files (Rummagene). Names were converted to human gene symbols, whatever the organism studied; row order is not kept.

Column: mmc1.pdf-4-Gene
Genes (15): CEP43 CSRP1 TAGLN OS9 DEXI CD2BP2 GIPR ACADVL FURIN GDPD3 MYL6 OLA1 PSMD14 CIRBP EPHB6
